Paper: PMC9010520
Source: Rummagene, which extracts columns of genes from supplementary tables. Genes are given as human symbols even where the study used another organism, and not in the table's order.

Column: main.nxml--Primer_name
Caption: qRT-PCR was performed using a LightCycler® 480 SYBR Green I Master (Roche, Mannheim, Germany). **Table 1**  qRT-PCR primer sequences for human genesACTBBEST1RPE65TYRMITFOCT4NANOG
Genes (7): ACTB BEST1 MITF NANOG POU5F1 RPE65 TYR
